Paper: PMC7000340
Source: Rummagene, which extracts columns of genes from supplementary tables. Genes are given as human symbols even where the study used another organism, and not in the table's order.

Column: main.nxml--Unnamed_0
Caption: associated and/or correlated with at least one clinical parameter of PCa-aggressiveness (Tables 3 and **4**)  Association of expression levels of spliceosome components and splicing factors with the development of biochemical recurrence of prostate cancerRNU4RNU6PRPF40ASF3B1U2AF2RNU12ESRP1ESRP2KHDRBS1MAGOHNOVA1PTBP1RBM3RBM45SND1SRSF2SRSF4SRSF5SRSF9SRSF10SRRM4TIA1TRA2A
Genes (23): MAGOH, U2AF2, SF3B1, SRSF9, NOVA1, KHDRBS1, TRA2A, SRSF2, PTBP1, SRSF3, ESRP1, SRRM1, RBM45, ESRP2, SRRM4, SRSF4, SNRNP200, PRPF40A, SRSF10, SRSF5, RBM3, SND1, TIA1

Column: main.nxml--Factor
Genes (20): SF3B1, NOVA1, KHDRBS1, SRSF2, SND1, RBM45, ESRP1, SRSF4, TIA1, SRSF10, PRPF40A, U2AF2, MAGOH, PTBP1, SRRM4, ESRP2, SRSF9, SRSF5, TRA2A, RBM3

Column: mmc1.docx-0-Gene
Genes (36): U2AF2, TRA2B, ESRP1, SRSF4, KHDRBS1, PTBP1, TIA1, MAGOH, SRSF10, GAPDH, RAVER1, ACTB, SRSF9, PRPF8, SRRM1, SND1, CELF1, SRSF2, U2AF1, PRPF40A, TRA2A, ESRP2, SNW1, SFPQ, RBM45, SRSF1, SF3B1, HPRT1, SRRM4, SRSF3, RBM17, NOVA1, TCERG1, SNRNP200, SRSF5, RBM3
